Source: Rummagene, which extracts columns of genes from supplementary tables. Genes are given as human symbols even where the study used another organism, and not in the table's order.

Genes (5): PDZD2, PROM1, GREB1, WASHC5, TMSB10
Column: fcvm-10-1181806.pdf-1-Gene

Paper: PMC10319068
